Gene lists read by software from the paper's tables and supplementary files (Rummagene). Names were converted to human gene symbols, whatever the organism studied; row order is not kept.

Genes (5): CCN5, CCN4, CCN2, CCN6, GAPDH
Column: supp_rrw030_rrw030supp.doc-2-genes
Caption: Supplementary Data

Paper: PMC4973649
